Paper: PMC8455531
Source: Rummagene, which extracts columns of genes from supplementary tables. Genes are given as human symbols even where the study used another organism, and not in the table's order.

Column: 41598_2021_97985_MOESM1_ESM.docx-0-; 41598_2021_97985_MOESM1_ESM.docx-1-Ntime-points
Caption: and time-points, and the measured markers per individual are found in supplementary materials (Table **S2**)  Supplementary Information
Genes (11): IL18 CAT NOS3 IL17A TERT IL10 IL6 CCL2 SOD1 SOD2 CDKN2A

Column: 41598_2021_97985_MOESM1_ESM.docx-6-Unnamed_0
Caption: and time-points, and the measured markers per individual are found in supplementary materials (Table **S2**)  Supplementary Information
Genes (9): SOD2 NOS3 IL10 SOD1 CDKN2A CAT IL18 CCL2 GSTK1

Column: 41598_2021_97985_MOESM1_ESM.docx-10-Unnamed_0
Caption: and time-points, and the measured markers per individual are found in supplementary materials (Table **S2**)  Supplementary Information
Genes (11): CXCL8 SOD2 NOS3 CDKN2A CCL2 ETV6 SOD1 GSTK1 CAT IL10 IL18
